Gene lists read by software from the paper's tables and supplementary files (Rummagene). Names were converted to human gene symbols, whatever the organism studied; row order is not kept.

Genes (10): PLAC8, SUPT20H, C2, C6, C7, C5, C12orf57, C3, C4A, C9
Column: main.nxml-Table_1-Sample_identifier

Genes (497): FEV, MLLT11, NT5C2, NSD1, RPL22, CCNB3, CCND1, HIPK1, YWHAE, BCL3, BCL9, PAX3, RAF1, TPM3, ZNF444, SMAP1, MUTYH, MYO18A, TCF12, IRF2BP2, COL1A1, CSF1R, RPN1, GRHPR, NR6A1, MALT1, ASPSCR1, NCOA3, BIRC6, EIF4A2, CREB3L2, LRRC37B, PPARG, STRN, USP16, PHF23, ARHGAP26, GOT1, ITK, HNF1A, BRD1, ADGRG7, CHIC2, BTBD18, CDX2, MECOM, STAT5B, EPS15, HOXA9, KNL1, BRWD3, CDH11, ZFTA, RRM1, CASP7, SQSTM1, SMARCA5, CBFB, SLC45A3, TEAD4, DAB2IP, ZC3H7A, PDGFRB, ABL1, JAK1, KAT6A, EGFR, CHMP2B, WSB1, BCAS4, CCDC6, NAB2, EGR3, PCM1, MYBL1, HAS2, PRKAR1A, LHX2, EEFSEC, STAT6, TAFA2, NUP107, ST6GAL1, SH3D19, AHI1, DACH2, SMARCB1, KIF5B, KPNB1, EPC1, DDIT3, TAF15, TFG, CNBP, LASP1, BCL11B, SSX2, NOTCH1, SORT1, DEK, ZNF585B, PPARGC1A, HEY1, JAK2, LMBRD1, THADA, FLI1, EZR, HOXA13, MAML2, ANKRD28, RBM6, PLAG1, TAL2, CNTRL, SFPQ, LGR5, BCL2, AHRR, NFIB, MSN, SORBS2, PSMD2, ATP1B4, CUX1, NPM1, HOXD13, HOXC13, CDK5RAP2, OGA, DMRT1, TLX3, NUP98, CTNNB1, MLLT1, TFE3, KSR1, SERPINF1, TNFRSF17, GATA1, RABEP1, CMKLR1, FGFR2, MLLT10, ROS1, TBX15, EWSR1, TACC1, PAX5, NUMA1, ZMYND11, CLTCL1, NUP214, TRIM24, TLX1, SH3GL1, SSBP2, CIP2A, CCDC88C, ARNT, CCAR2, ZC3H7B, COL1A2, CRTC1, NTRK2, IL2, TFRC, BCL10, TAL1, NR4A3, INPP5D, ACER1, MBTD1, CEP170B, SEPTIN9, TEC, CBL, EP400, BAIAP2L1, TPM4, PHF1, FGFR3, RANBP2, TRIP11, TRPS1, LMO2, CHD6, MLLT6, ALK, COL6A3, PRRX2, KAT6B, CTDSP2, TP53BP1, PAX8, PAX7, IL3, USP42, COX6C, EGR4, RTEL1, GAS7, NIPBL, CHST11, CEP43, MNX1, YAP1, NTF4, HIP1, CAMTA1, PDGFRA, NCOA2, GRID1, WASF2, TCF3, TEAD1, COG5, PRCC, NTF3, GTF2I, NSD3, ELF4, FCRL4, SARNP, IL21R, FCGR2B, FGF8, SLC34A2, TGFBR3, PRKG2, ELK4, TET1, ELL, CD74, ERBB3, FGFR1OP2, ACSL6, AFDN, FRYL, VGLL3, SPECC1, NFATC2, MYC, BACH2, SIK3, PAPPA, MUC1, CCNB1IP1, MAF, RBM15, DDX10, RAP1GDS1, EML4, FOXO1, CRLF2, BRD4, SUZ12, PDE4DIP, CEBPD, CRADD, DUSP22, KDM5A, CARS1, SEPTIN5, WDR18, POU2AF1, NUTM2A, RREB1, ADD3, ZFYVE19, JAZF1, CSF1, ACACA, LMO1, BIRC3, SSX4, PRDM16, TACC3, TEAD3, ELN, ABL2, ERLIN2, KMT2A, LCP1, LPXN, OLR1, PPFIBP1, NTRK3, NSD2, USP6, MBNL1, PBX1, HMGA2, PDGFB, RCOR1, SYK, CLTC, TCTA, ACKR3, BRD3, OLIG2, FNBP1, MSI2, FOSB, NONO, FUS, BAZ2A, ARHGAP20, DNAJB1, WWTR1, OMD, HHEX, SLCO1B3, MN1, PTPRR, ETV6, ESR1, SET, FOSL1, ZNF384, DACH1, GIT2, ZNF521, SRSF3, EGR1, MYB, TOP1, FGFR4, GOSR1, TACC2, SS18, FGFR1, AGR3, LTBP1, DRC9, EGR2, AR, NTRK1, FLT3, FHIT, NIN, HOXC11, MLLT3, PLPP3, TOP2B, PML, MAFB, NAPA, ERC1, ZMYM2, HOXA11, CBFA2T3, PRKACA, SERPINE1, DUX4, BCL2L1, ASTN2, RUNX1, AFF1, NUTM1, PPP2R1B, IRS4, BDNF, SRF, ETS1, LNP1, MYO1F, FOXP1, ZNF687, FOXO4, YTHDF2, CPSF6, ETV1, MRTFB, PICALM, SEPTIN6, ZFPM2, PIM1, CDK6, TRHDE, MLF1, EPOR, DPM1, ZNF207, RET, RAD51B, CLP1, LHFPL6, FRK, CEP85L, CREBBP, MRTFA, BCL6, NF1, BCOR, EP300, CCND2, OFD1, PSIP1, IKZF1, EBF1, SP3, LHX4, KANK1, TFPT, LYL1, ETV5, BCR, BICC1, SETBP1, SSX1, NDE1, EML1, NBR1, FIP1L1, NGFR, CREB3L1, C2CD2L, BCAS3, MYH11, PATZ1, THRAP3, BCL11A, CAPRIN1, BAG4, SPTBN1, MAPRE1, WDR70, TEAD2, ETV4, XIAP, CFAP68, LPP, ZMIZ1, CDX1, TIRAP, CREB1, IRAG2, SS18L1, CIC, MEAF6, RARA, ZFP64, FEN1, CCDC28A, ID4, RHOH, IRF4, ATIC, P2RY8, ZBTB16, MACROD1, ATF1, HOXA10, SEC31A, CCND3, FLNA, NUTM2B, LCK, RNF213, ERG, FLT3LG, DDX20, H4C9, AUTS2, GLI1, TMPRSS2, MYH9, ABI1, CEBPE, SUGP2, TENM1, BTG1, HLF, NCOA1, BRAF, WT1, ACE, RCSD1, CEBPB, HSP90AA1, TAOK1, CNOT2, HOXD11, NGF, CEBPA, POU5F1, AFF3, H2AX, RUNX1T1, AFF4, PER1, GPR34, CIITA, POM121, TCL1A, ERCC1
Column: mmc4.xlsx-Sheet1-Supp_Table_2_Differential_expression_analysis_of_CIC-rearranged_sarcomas_vs_BCOR-rearranged_sarcomas; mmc5.xlsx-Sheet1-Supp_Table_3_Differential_expression_analysis_of_CIC-rearranged_sarcomas_vs_Ewing_sarcomas; mmc6.xlsx-Sheet1-Supp_Table_4_Differential_expression_analysis_of_CIC-rearranged_sarcomas_vs_CIC-rearranged-like_sarcomas

Paper: PMC12178384
